Paper: PMC6523874
Gene lists read by software from the paper's tables and supplementary files (Rummagene). Names were converted to human gene symbols, whatever the organism studied; row order is not kept.

Column: mmc2.xlsx-shRNAs-Gene_symbol; mmc2.xlsx-Genes-Gene_symbol
Caption: to next-generation sequencing (NGS) to identify how shRNA representation changed over time (Figure 2A; **Table S2**)  Table S2. shRNA Read Counts and Z scores from the HSPC- and NSC-RNAi Screens
Genes (535): ACTL6A, ACTL6B, ACTR1A, ACTR2, ACTR3, ACTR5, ACTR6, ACTR8, AHCTF1, AIRE, AKAP1, ALG13, ALKBH1, ARID1A, ARID1B, ARID2, ARID3A, ARID3B, ARID3C, ARID4A, ARID4B, ARID5A, ARID5B, ASF1A, ASF1B, ASH1L, ASH2L, ASXL1, ASXL2, ASXL3, ATAD2, ATAD2B, ATF7IP, ATF7IP2, ATRX, AURKA, AURKB, AURKC, BAHD1, BANF1, BANF2, BARD1, BAZ1A, BAZ1B, BAZ2A, BAZ2B, BBX, BDP1, BMI1, BOD1, BPTF, BRD1, BRD2, BRD3, BRD4, BRD7, BRD8, BRD9, BRDT, BRPF1, BRPF3, BRWD1, BRWD3, BTAF1, CARM1, CBX1, CBX2, CBX3, CBX4, CBX5, CBX6, CBX7, CBX8, CDC5L, CDY1, CDY1B, CDY2A, CDY2B, CDYL, CDYL2, CECR2, CHAF1A, CHAF1B, CHD1, CHD1L, CHD2, CHD3, CHD4, CHD5, CHD6, CHD7, CHD8, CHD9, CHMP1A, CHMP1B, CHMP2A, CHMP4B, CHMP4C, CHMP5, CHRAC1, CIC, CLOCK, CREBBP, CTCF, CTR9, CXXC1, DAPK3, DBF4, DBF4B, DEAF1, DIDO1, DMAP1, DMTF1, DNAJC1, DNAJC2, DNMT1, DNMT3A, DNMT3B, DNMT3L, DNTT, DOT1L, DPF1, DPF2, DPF3, EED, EHMT1, EHMT2, ELP3, EP300, EP400, EPC1, EPC2, ERCC6, ERCC6L, ERCC6L2, EZH1, EZH2, FBXL19, FBXO10, FBXO11, FMR1, FXR1, FXR2, G2E3, GLYR1, GMEB1, GMEB2, HAT1, HBP1, HDAC1, HDAC10, HDAC11, HDAC2, HDAC3, HDAC4, HDAC5, HDAC6, HDAC7, HDAC8, HDAC9, HDGF, HDGFL2, HELLS, HIF1AN, HIRA, HLTF, HMGA1, HMGA2, HMGB1, HMGB2, HMGB3, HMGN1, HMGN2, HMGN3, HMGN4, HMGN5, HP1BP3, HR, HSPBAP1, ING1, ING2, ING3, ING4, ING5, INO80, INO80B, INO80C, INO80D, INO80E, INTS12, ITIH4, JADE1, JADE2, JADE3, JARID2, JMJD1C, JMJD4, JMJD6, JMJD7-PLA2G4B, JMJD8, JPT1, KAT2A, KAT2B, KAT5, KAT6A, KAT6B, KAT7, KAT8, KDM1A, KDM1B, KDM2A, KDM2B, KDM3A, KDM3B, KDM4A, KDM4B, KDM4C, KDM4D, KDM5A, KDM5B, KDM5C, KDM5D, KDM6A, KDM6B, KDM7A, KDM8, KMT2A, KMT2B, KMT2C, KMT2D, KMT2E, KMT5A, KMT5B, KMT5C, KTI12, L3MBTL1, L3MBTL2, L3MBTL3, L3MBTL4, LBR, MBD1, MBD2, MBD3, MBD4, MBD5, MBD6, MBTD1, MDM2, MDM4, MECOM, MECP2, MED12, MED14, MGMT, MIER1, MIER2, MIER3, MIS18BP1, MLLT1, MLLT10, MLLT3, MLLT6, MOCS1, MORF4L1, MORF4L2, MPHOSPH8, MRGBP, MSH6, MSL3, MST1, MTA1, MTA2, MTA3, MTF2, MYSM1, NAP1L1, NAP1L2, NAP1L3, NAP1L4, NAP1L5, NAT10, NBN, NCOA1, NCOA2, NCOA3, NCOR1, NCOR2, NPTXR, NSD1, NSD2, NSD3, OGA, ORC1, ORC2, PADI4, PAF1, PARP1, PARP2, PARP3, PARP4, PATZ1, PAXIP1, PBRM1, PDS5A, PDS5B, PES1, PHC2, PHC3, PHF1, PHF10, PHF11, PHF12, PHF13, PHF14, PHF19, PHF2, PHF20, PHF20L1, PHF21A, PHF21B, PHF23, PHF3, PHF5A, PHF6, PHF7, PHF8, PHIP, PHRF1, PRDM1, PRDM10, PRDM11, PRDM12, PRDM13, PRDM14, PRDM15, PRDM16, PRDM2, PRDM4, PRDM5, PRDM6, PRDM8, PRDM9, PRMT1, PRMT2, PRMT3, PRMT5, PRMT6, PRMT7, PRMT8, PRMT9, PRR12, PSIP1, PSMA1, PSMA3, PSMB6, PWWP2A, PWWP2B, PWWP3B, PYGO1, PYGO2, RAD54B, RAD54L2, RAI1, RBBP4, RBBP5, RBBP7, RBX1, RCOR1, RCOR2, RCOR3, RERE, REV1, RIOX1, RIOX2, RNF17, RNF2, RNF20, RNF40, RPL30, RPL6, RPS13, RPS6KA3, RPS6KA4, RPS6KA5, RSAD1, RSF1, RUVBL1, RUVBL2, SATB1, SATB2, SCMH1, SCML1, SCML2, SCML4, SET, SETBP1, SETD1A, SETD1B, SETD2, SETD3, SETD4, SETD5, SETD6, SETD7, SETD9, SETDB1, SETDB2, SETMAR, SFMBT1, SFMBT2, SHPRH, SIN3A, SIN3B, SIRT1, SIRT2, SIRT3, SIRT4, SIRT5, SIRT6, SIRT7, SMARCA1, SMARCA2, SMARCA4, SMARCA5, SMARCAD1, SMARCAL1, SMARCB1, SMARCC1, SMARCC2, SMARCD1, SMARCD2, SMARCD3, SMARCE1, SMC1A, SMC1B, SMC2, SMC3, SMC4, SMN1, SMN2, SMNDC1, SMYD1, SMYD2, SMYD3, SMYD4, SMYD5, SNAPC4, SND1, SP100, SP110, SP140, SP140L, SRCAP, SRRM2, SSRP1, STK31, SUDS3, SUPT7L, SUV39H1, SUV39H2, SUZ12, TADA2A, TADA2B, TAF1, TAF1L, TAF3, TAF8, TCF19, TCF20, TDRD1, TDRD12, TDRD3, TDRD5, TDRD6, TDRD7, TDRD9, TDRKH, TERF1, TERF2, TET1, TET2, TET3, TOPBP1, TOX, TOX2, TOX3, TOX4, TP53, TP53BP1, TRAF7, TRDMT1, TRERF1, TRIM24, TRIM28, TRIM33, TRIM66, TRRAP, TSPY1, TSPYL1, TSPYL2, TSPYL4, TSPYL5, TSPYL6, TTF2, TXNDC9, TYW5, UBE2A, UBE2B, UBE2I, UBE2V1, UBR7, UBTF, UHRF1, UHRF2, UNK, UTY, VEZF1, WDR11, WDR5, WDR82, XRCC1, YEATS2, YEATS4, ZBTB24, ZCWPW1, ZCWPW2, ZFAT, ZGPAT, ZHX1, ZHX2, ZHX3, ZMYND11, ZMYND8, ZNF726, ZRANB3
